Source: Rummagene, which extracts columns of genes from supplementary tables. Genes are given as human symbols even where the study used another organism, and not in the table's order.

Genes (113): AFF3, AKTIP, ALMS1, AMIGO1, AP3B2, ARFGEF2, ARL17A, ARL17B, BRWD1, BTN2A2, BTN3A2, BTN3A3, C3orf18, CALN1, CAMK2N1, CCDC32, CEP192, CEP250, CHST10, COA8, CPNE1, CRAT, CRHR1, CSE1L, CUL9, CWF19L1, CYB561D1, CYP2D6, CYSTM1, DCC, DDX27, DISP2, DNPH1, EFL1, EIF3C, EIF3CL, FAM180B, GATB, GLT8D1, GNL3, GOSR1, GPX1, HYAL2, HYAL3, IP6K2, ITIH4, KANSL1, KIFC2, L3MBTL2, LAT, LRGUK, LRRC14, LRRC37A, LRRC37A2, MAPT, MGAT3, MON1A, MST1, MTCH2, NAA80, NAGA, NAT8, NCKIPSD, NEGR1, NEK4, NFATC2IP, NKIRAS1, NPIPB6, NPIPB7, NPM3, NRBF2, NUPR1, PCDHA8, PEF1, PFDN1, PGBD1, PGPEP1, PLEKHM1, PPA2, PPM1M, PRADC1, PRKAR2A, PSRC1, RAD51C, RAD54L2, RBL2, RBM6, RECQL4, RFT1, RNF123, SAXO2, SEH1L, SEMA3F, SFMBT1, SKA2, SMIM45, SND1, STAU1, STIMATE, SULT1A1, SULT1A2, SUPT4H1, TEX14, TOM1L2, TRMT61A, TSHZ3, TUFM, WBP2NL, WDR6, WNT3, ZFTRAF1, ZMAT2, ZNF800
Column: 41386_2021_1023_MOESM8_ESM.xlsx-Table_S8-Unnamed_1
Caption: significant (Bonferroni corrected), whose gene expression levels were contributing to variation of GCA (Table **S8**)  STable8

Genes (117): AFF3, AKTIP, ALMS1, AMIGO1, AP3B2, ARFGEF2, ARL17A, ARL17B, BRWD1, BTN2A2, BTN3A2, BTN3A3, C3orf18, CALN1, CAMK2N1, CCDC32, CCL3L3, CEP192, CEP250, CHST10, COA8, CPNE1, CRAT, CRHR1, CSE1L, CUL9, CWF19L1, CYB561D1, CYP2D6, CYSTM1, DCC, DDX27, DHRS11, DISP2, DNPH1, EIF3C, EIF3CL, FAM180B, GATB, GGNBP2, GLT8D1, GNL3, GOSR1, GPX1, HYAL2, HYAL3, IP6K2, ITIH4, KANSL1, KIFC2, L3MBTL2, LAT, LRGUK, LRRC14, LRRC37A, LRRC37A2, MAPT, MGAT3, MON1A, MST1, MTCH2, MYO19, NAGA, NAT8, NCKIPSD, NEGR1, NEK4, NFATC2IP, NKIRAS1, NPIPB6, NPIPB7, NPM3, NRBF2, NUPR1, PCDHA8, PEF1, PFDN1, PGBD1, PGPEP1, PIGW, PLEKHM1, PPA2, PPM1M, PRADC1, PRKAR2A, PSRC1, RAD51C, RAD54L2, RBL2, RBM6, RECQL4, RFT1, RNF123, SAXO2, SEH1L, SEMA3F, SFMBT1, SKA2, SLC26A6, SMIM45, SND1, STAU1, STIMATE, SULT1A1, SULT1A2, SUPT4H1, TEX14, TOM1L2, TRMT61A, TSHZ3, TUFM, WBP2NL, WDR6, WNT3, ZFTRAF1, ZMAT2, ZNF800
Column: 41386_2021_1023_MOESM8_ESM.xlsx-Table_S8-Unnamed_3
Caption: significant (Bonferroni corrected), whose gene expression levels were contributing to variation of GCA (Table **S8**)  STable8

Genes (42): ADAM11, ADD2, ARL17A, ARL17B, ATG10, BTN3A2, CBY1, DMXL2, DNAAF19, ERAP2, FAM187A, GATC, GSTM1, GSTM5, HLA-A, HLA-C, HLA-DRB1, HLA-DRB5, HPR, KCNIP2, KNSTRN, LRRC37A, LRRC37A2, MAP2K1, MAPT, MOG, MUSTN1, NPIPB9, PCDHA10, PCDHA8, PCDHA9, POLR1H, PPP1R11, PTPRO, RGS7BP, RPS26, SAXO2, SEMA3G, SYT7, TEX14, TRIM27, YWHAH
Column: 41386_2021_1023_MOESM12_ESM.xlsx-Table_S12-Unnamed_7
Caption: 592 genes with eQTL (Table S11), 42 genes implicated in ribosomal occupancy QTLs (Table **S12**)  STable12

Genes (44): ADAM11, ADD2, ARL17A, ARL17B, ATG10, BTN3A2, CBY1, DMXL2, DNAAF19, ERAP2, FAM187A, GATC, GSTM1, GSTM5, HLA-A, HLA-C, HLA-DRB1, HLA-DRB5, HPR, KCNIP2, KNSTRN, LRRC37A, LRRC37A2, MAP2K1, MAPT, MOG, MUSTN1, NPIPB9, PCDHA10, PCDHA8, PCDHA9, POLR1H, PPP1R11, PTPRO, RGS7BP, RPS26, SAXO2, SEMA3G, SYT7, TAP2, TEX14, TRIM27, YWHAH, ZNF223
Column: 41386_2021_1023_MOESM12_ESM.xlsx-Table_S12-Unnamed_8
Caption: 592 genes with eQTL (Table S11), 42 genes implicated in ribosomal occupancy QTLs (Table **S12**)  STable12

Genes (904): A1CF, AASDHPPT, ABCC3, ABITRAM, ACACA, ACER3, ACYP2, ADAM33, ADAMTS16, ADARB1, ADAT2, ADCY3, ADISSP, AFF3, AGAP4, AGBL2, AGFG1, AHI1, AKTIP, ALDH16A1, ALMS1, ALOX5, ALX3, AMDHD2, AMIGO1, AMPD2, AMT, ANAPC4, ANKRD45, ANKRD9, ANO8, ANXA11, AP1G1, AP3B2, AP4E1, ARFGEF2, ARHGAP19, ARHGAP21, ARHGAP27, ARHGEF3, ARIH2, ARL17A, ARL17B, ARMC1, ARMC8, ARTN, ASAH2B, ASPDH, ATF4, ATG10, ATG13, ATP13A1, ATP5MC1, ATR, ATXN1, ATXN3, AVL9, AVPI1, AXIN1, B3GALNT2, B3GAT2, B4GALNT4, BABAM1, BAG6, BBX, BCAS4, BLMH, BLOC1S2, BLTP3A, BNIP3, BORCS7, BRD3, BRIP1, BRWD1, BSN, BTBD1, BTN2A1, BTN2A2, BTN3A1, BTN3A2, BTN3A3, C15orf40, C17orf75, C1QTNF4, C3orf18, C3orf62, C4A, C5orf34, C5orf63, C8orf82, CA13, CA3, CA4, CAB39L, CABIN1, CACNA1I, CALN1, CALU, CAMK2N1, CAPG, CASQ1, CATSPER2, CATSPERZ, CBX6, CCDC122, CCDC171, CCDC32, CCDC39, CCDC6, CCDC66, CCDC71, CCDC8, CCDC88B, CCHCR1, CCL3L3, CCT7, CCZ1B, CD40, CD46, CD59, CD8B2, CDC14B, CDC20, CDH8, CDH9, CDK10, CDK5RAP3, CDKAL1, CENPM, CENPW, CEP192, CEP250, CGREF1, CHADL, CHL1, CHMP2A, CHST10, CHST8, CHST9, CKMT1A, CLCA4, CLCN2, CLCNKA, CLIC5, CNGB3, CNOT6L, CNTN4, COA8, COG5, COL11A1, COMMD7, CORO2A, CORO6, COX6B1, CPD, CPE, CPEB1, CPNE1, CPNE3, CPNE7, CPT1C, CRAT, CREB3L4, CREG2, CRHR1, CRYL1, CRYZ, CSDC2, CSE1L, CTNND1, CTSA, CTSB, CTSZ, CUEDC2, CUL7, CUL9, CWF19L1, CYB561, CYB561D1, CYC1, CYP2D6, CYP2D7, CYRIA, CYSTM1, CZIB, DARS2, DAXX, DCAF11, DCAF16, DCAKD, DCC, DCDC1, DCDC2, DCHS1, DCP2, DCUN1D2, DDX18, DDX27, DDX42, DDX5, DEMA1, DENND4A, DEPDC1B, DESI1, DGKQ, DHODH, DHRS11, DHX38, DISP2, DNAAF10, DNAAF19, DNAH11, DNAJA4, DNAJB12, DNAJC18, DNALI1, DNMBP, DNPH1, DNTTIP2, DPP7, DPYSL5, DRG2, DUSP14, DUSP7, DYRK1B, DZIP1, EBPL, ECD, ECRG4, EDEM2, EDEM3, EFCAB5, EGFR, EIF3C, EIF3CL, ELMOD3, ELOVL7, ELP1, ELP3, EMC9, ENPP4, ENPP5, EP300, EPHA5, EPHA7, EPHB1, ERAP1, ERAP2, ERCC8, ERGIC3, ERLEC1, EXOC4, EXOC6B, EXOG, EXOSC1, FADD, FADS1, FAM180B, FAM187A, FAM228A, FAM228B, FAM76B, FANK1, FASTKD5, FBXL4, FBXO3, FCGRT, FCHO1, FGL2, FHIP1A, FIGNL1, FILIP1, FLOT1, FPGT, FPGT-TNNI3K, FRAT1, FRAT2, FRRS1L, FTCDNL1, FTSJ3, GADD45G, GALNT3, GANAB, GAS2, GATAD2B, GATB, GCAT, GCC1, GCLM, GDA, GET1, GGNBP2, GGPS1, GHR, GID4, GIGYF2, GIMAP4, GIN1, GLCCI1, GLRX2, GLT8D1, GLUD1, GLYCTK, GLYR1, GMCL1, GMPPB, GNAQ, GNL3, GNMT, GOLGA6L10, GOLGA6L9, GOSR1, GPAA1, GPR26, GPR75-ASB3, GPX1, GRM3, GSKIP, GSTM4, GTF2IRD2B, H1-0, H1-2, H2AZ2, H2BC3, H4C11, H4C2, H4C3, HABP4, HAGHL, HARS2, HAX1, HBP1, HDLBP, HEMK1, HES4, HFE, HLA-DOA, HMGN1, HMGN4, HNMT, HOGA1, HP, HPR, HSPA12B, HSPB7, HTR1D, HTR5A, HYAL2, HYAL3, HYI, ID4, IFT57, IFT88, IGDCC4, IK, IL17D, IL18R1, IL33R, IMMT, IMPA1, INA, INPP5B, IP6K2, IQCN, IRAK1BP1, IRF3, IST1, ITIH4, JRK, JUND, KANSL1, KCNJ3, KCNJ6, KCNK3, KCNK4, KHK, KIAA0319, KIF3B, KIF6, KIFBP, KIFC2, KLC1, KLC3, KLF16, KNSTRN, KYAT3, L3MBTL2, LACC1, LACTB2, LAMC2, LARP7, LARS1, LAT, LCA5L, LEPR, LIMK2, LIN7B, LMF1, LMOD1, LNP1, LNPEP, LOC107984876, LRGUK, LRP8, LRPPRC, LRRC14, LRRC24, LRRC37A, LRRC37A2, LRRC40, LRRCC1, LRRIQ3, LSM5, LUZP2, LY6K, MADD, MAF1, MAN1B1, MAN2A1, MANF, MAP1LC3A, MAPDA, MAPT, MARK3, MARS2, MARVELD1, MARVELD3, MC1R, MCHR1, MCU, MCUR1, MDP1, MED15, MED8, MEI1, METTL13, METTL14, MGAM, MGAT3, MGST2, MICU1, MIEF1, MINDY2, MKRN1, MKX, MLIP, MMP24OS, MOB4, MON1A, MPI, MPP7, MRC2, MRM1, MRPL1, MRPL10, MRPL22, MRPL28, MRPL35, MRPL48, MRPS14, MSANTD4, MSH6, MSL1, MST1, MST1R, MTCH2, MTFR1, MTURN, MUL1, MYO15A, MYO19, MYO5C, NAGA, NAT8, NCKIPSD, NDUFA2, NDUFA6, NDUFAF2, NECAB2, NEGR1, NEK4, NEUROG2, NFATC2IP, NFS1, NINJ1, NIT2, NKAIN4, NKIRAS1, NLRC4, NME5, NME9, NOL12, NOX4, NPIPA1, NPIPA3, NPIPA5, NPIPB6, NPIPB7, NPM1, NPM3, NPTXR, NRBF2, NRSN1, NSF, NSFL1C, NSRP1, NT5C3A, NT5C3B, NT5DC2, NTAN1, NUCLEOLIN, NUDT12, NUP210L, NUPR1, NYAP2, OR1E1, OR2B8, OSBP2, OSMR, P4HTM, PAAF1, PACRG, PACRGL, PACSIN3, PAFAH1B2, PAIP2B, PAM, PANK2, PARP1, PCCB, PCDHA10, PCDHA11, PCDHA12, PCDHA13, PCDHA2, PCDHA3, PCDHA6, PCDHA7, PCDHA8, PCDHA9, PCDHB10, PCDHB9, PCGF3, PCK2, PDE4C, PDPK1, PEAK1, PEF1, PEX6, PFDN1, PGAP6, PGBD1, PGPEP1, PHACTR4, PHETA2, PHIP, PHLPP2, PI4K2B, PIAS4, PIGO, PIGS, PIGW, PILRA, PIP4K2A, PIP5K1A, PISD, PITPNC1, PKD2L1, PKNOX2, PLCB3, PLCL1, PLEKHM1, PLK2, PNMA2, PNPO, POLL, POLR2B, POLR3H, POM121C, POM121L2, PPA2, PPIP5K1, PPIP5K2, PPM1E, PPM1M, PPP1R16A, PPP1R21, PPP1R3C, PPP2R3A, PPP2R5A, PPP3R1, PPP4R2, PRADC1, PRDX5, PRKAR2A, PRKCB, PRMT7, PRPF38A, PRR12, PRSS16, PRSS37, PRXL2A, PSMC3, PSME2, PSME4, PSMG1, PSRC1, PTPA, PTPMT1, PUS10, PWWP2A, QNG1, QTMAN, RAB29, RAB3B, RAB6A, RABGAP1L, RAD51AP2, RAD51C, RAD54L2, RAF1, RASA3, RASSF1, RAVER2, RBCK1, RBIS, RBL2, RBM6, RC3H1, RCBTB1, RDH12, RECQL4, REEP1, REEP3, RETSAT, REXO1, RFT1, RFTN2, RHOQ, RIMS2, RMDN1, RMI1, RNASEL, RNF123, RNF182, RNF216, RNF4, ROGDI, RPL22L1, RPP25L, RPS23, RPUSD2, RRP12, RRP15, RRP7A, RRP8, RSPH1, RTBDN, RTL6, RUNX1T1, RWDD2B, RXRB, SAE1, SAPCD2, SAXO2, SCAMP2, SCAND1, SCG3, SCRN2, SEH1L, SELENOF, SELENOP, SEMA3F, SENP2, SENP6, SEPTIN10, SEPTIN12, SERHL2, SERPINC1, SERPING1, SF3B1, SF3B3, SFI1, SFMBT1, SFRP5, SH3BGR, SH3D19, SH3GLB1, SHARPIN, SHISA4, SHMT1, SIRPB2, SKA2, SLC12A5, SLC17A6, SLC25A17, SLC25A32, SLC26A6, SLC30A6, SLC33A1, SLC35E2B, SLC38A8, SLC39A8, SLC51A, SLC68A1, SLC9A2, SLC9A8, SLC9C2, SMARCD2, SMCR8, SMDT1, SMG7, SMIM22, SMIM45, SND1, SNF8, SNORC, SNRNP27, SNX11, SNX29, SNX30, SOWAHC, SPA17, SPARCL1, SPEG, SPICE1, SPPL2A, SPPL2C, SRA1, SRGAP3, SRP14, SRRD, SSH2, ST6GAL2, STAU1, STIMATE, STING1, STK4, STMP1, STRC, SULF1, SULT1A1, SULT1A2, SUPT4H1, SUSD1, SYNDIG1L, SYPL2, SYT14, TADA2A, TAF1A, TAL1, TAMM41, TAPT1, TAS2R5, TASOR, TCEA3, TDP2, TDRD9, TESK2, TEX14, TEX15, TFB1M, TGOLN2, THPO, THSD7A, THUMPD3, TIAM2, TIE1, TIMM10, TIMP4, TMC4, TMCO6, TMED4, TMEM160, TMEM163, TMEM17, TMEM200B, TMEM245, TMEM258, TMOD3, TNIP2, TNKS2, TOM1L2, TOP3A, TP53I3, TPRKB, TRAF3, TRAF4, TRAF5, TRANK1, TREX1, TRIM13, TRIM37, TRIOBP, TRMT61A, TRPM7, TSC1, TSHZ3, TSNARE1, TSPAN10, TSPAN14, TTC12, TTC21B, TTC5, TUFM, TULP4, TUT4, TXNL1, TXNL4B, TYW1B, TYW3, TYW5, U2AF1L4, UBAP2L, UBE2F, UBE2L6, UBE2Z, UBOX5, UBXN2A, UHRF2, UNC13C, UNC5D, UPK1A, UQCC1, UROS, USP4, USP8, UTP18, UTP23, UTP25, VAC14, VAMP2, VAMP4, VARS2, VPS41, VSTM2A, VWDE, WAC, WBP2NL, WDCP, WDR17, WDR55, WDR6, WDR76, WDR97, WFDC3, WIPF1, WLS, WNT3, WNT4, WRN, XKR9, XPNPEP3, XPO1, XPO4, XRCC1, XRCC3, YIPF4, YIPF5, ZBTB22, ZBTB32, ZBTB35, ZDHHC6, ZFAND4, ZFAT, ZFP62, ZFTRAF1, ZFYVE27, ZGRF1, ZKSCAN3, ZKSCAN8, ZMAT2, ZMIZ2, ZNF132, ZNF184, ZNF23, ZNF260, ZNF322, ZNF324B, ZNF335, ZNF33A, ZNF34, ZNF354B, ZNF382, ZNF443, ZNF501, ZNF502, ZNF527, ZNF529, ZNF575, ZNF584, ZNF638, ZNF670, ZNF695, ZNF709, ZNF736, ZNF777, ZNF800, ZNF839, ZNFX1, ZSCAN23, ZSCAN29, ZSCAN31, ZSCAN9
Column: 41386_2021_1023_MOESM9_ESM.xlsx-Table_S9-Table_S9
Caption: significant genes (PSMR < 0.05) for follow up in the later gene annotation (Table **S9**)  STable9

Genes (1650): A2M, AADACL2, AADAT, AASS, ABAT, ABCA1, ABCB1, ABCB11, ABCB4, ABCC1, ABCC2, ABCC8, ABCC9, ABCG1, ABCG2, ABL1, ABL2, ACAA2, ACACA, ACACB, ACADSB, ACAN, ACAT1, ACE, ACE2, ACHE, ACKR3, ACLY, ACSL1, ACSL3, ACSL4, ACSS1, ACSS2, ACTA1, ACTB, ACVR1, ACVR1B, ACVRL1, ACY1, ACY3, ADA, ADAM17, ADAM28, ADAMTS5, ADCY1, ADCY2, ADCY5, ADGRG3, ADH1A, ADH1B, ADH1C, ADH5, ADIPOR2, ADK, ADORA1, ADORA2A, ADORA2B, ADORA3, ADRA1A, ADRA1B, ADRA1D, ADRA2A, ADRA2B, ADRA2C, ADRB1, ADRB2, ADRB3, ADSS1, ADSS2, AFG3L2, AGER, AGTR1, AGTR2, AGXT, AGXT2, AHCY, AHR, AKR1A1, AKR1B1, AKR1C1, AKR1C3, AKR1D1, AKT1, AKT2, AKT3, ALAD, ALAS1, ALAS2, ALB, ALDH18A1, ALDH1A1, ALDH1A2, ALDH1A3, ALDH2, ALDH5A1, ALK, ALKBH2, ALKBH3, ALOX5, ALOX5AP, ALPG, AMD1, AMHR2, AMY2A, ANG, ANO1, ANPEP, ANXA1, ANXA5, AOC1, AOC3, AOX1, APAF1, APEX1, APH1A, APH1B, APP, AQP1, AQP9, AR, ARAF, ARG1, ARG2, ASIC1, ASIC2, ASIC3, ASL, ASMT, ASNS, ASPA, ASPH, ASRGL1, ASS1, ATIC, ATM, ATP1A1, ATP1A2, ATP1A3, ATP1A4, ATP1B1, ATP1B2, ATP1B3, ATP2A2, ATP2C1, ATP4A, ATP4B, ATP5F1A, ATP5F1B, ATP5F1C, ATP5F1D, ATP6V1A, ATP6V1C1, ATR, AURKA, AURKB, AURKC, AVPR1A, AVPR1B, AVPR2, AXL, AZIN2, B3GAT1, BAAT, BACE1, BBOX1, BCAT1, BCAT2, BCHE, BCL2, BCL2L1, BCL2L2, BCR, BDKRB2, BGLAP, BIRC2, BIRC3, BIRC5, BIRC7, BLK, BLVRA, BLVRB, BMP1, BMX, BRAF, BRD2, BRD3, BRD4, BST1, BTK, C1R, CA1, CA10, CA11, CA12, CA13, CA14, CA2, CA3, CA4, CA5A, CA5B, CA6, CA7, CA8, CA9, CACNA1A, CACNA1B, CACNA1C, CACNA1D, CACNA1E, CACNA1F, CACNA1G, CACNA1H, CACNA1I, CACNA1S, CACNA2D1, CACNA2D2, CACNA2D3, CACNA2D4, CACNB1, CACNB2, CACNB3, CACNB4, CACNG1, CACNG2, CACNG3, CACNG4, CACNG5, CACNG6, CACNG7, CACNG8, CAD, CALCA, CALCRL, CALM1, CALR, CALY, CAMK1D, CAMK2G, CAMLG, CASP1, CASP3, CASR, CAT, CATSPER1, CATSPER2, CATSPER3, CATSPER4, CBR1, CBS, CCKAR, CCKBR, CCL2, CCL7, CCL8, CCND1, CCR1, CCR2, CCR4, CCR5, CCR9, CD55, CDA, CDC7, CDH2, CDH5, CDIPT, CDK1, CDK15, CDK2, CDK3, CDK4, CDK5, CDK6, CDK7, CDK8, CDK9, CEL, CELA1, CENPE, CES1, CETP, CFD, CFTR, CHAT, CHD1, CHEK1, CHEK2, CHRFAM7A, CHRM1, CHRM2, CHRM3, CHRM4, CHRM5, CHRNA1, CHRNA10, CHRNA2, CHRNA3, CHRNA4, CHRNA5, CHRNA6, CHRNA7, CHRNA9, CHRNB1, CHRNB2, CHRNB3, CHRNB4, CHRND, CHRNE, CHRNG, CHUK, CKM, CLCA1, CLCN1, CLCN2, CLCN3, CLCNKA, CLCNKB, CMA1, CMPK1, CNR1, CNR2, COL1A1, COMT, COX4I1, COX5A, COX5B, COX6A2, COX6B1, COX6C, COX7A1, COX7B, COX7C, COX8A, CPQ, CPS1, CPT1A, CPT1B, CPT2, CRAT, CRBN, CREB1, CRHR1, CRHR2, CRYZ, CS, CSF1, CSF1R, CSK, CSNK2A1, CSNK2A2, CTNNB1, CTPS1, CTSA, CTSC, CTSF, CTSG, CTSK, CTSL, CTSS, CXCL2, CXCL8, CXCR1, CXCR2, CXCR3, CXCR4, CYBA, CYBB, CYCS, CYP11A1, CYP11B1, CYP11B2, CYP17A1, CYP19A1, CYP1A1, CYP1A2, CYP1B1, CYP21A2, CYP26A1, CYP27B1, CYP2A13, CYP2A6, CYP2B6, CYP2C18, CYP2C19, CYP2C8, CYP2C9, CYP2D6, CYP2E1, CYP2J2, CYP3A4, CYP3A43, CYP3A5, CYP3A7, CYP51A1, CYP7A1, CYSLTR1, CYSLTR2, DAGLA, DAGLB, DAO, DAPK3, DARS1, DARS2, DBH, DCK, DDAH1, DDAH2, DDC, DDR1, DDR2, DDX6, DGAT1, DGAT2, DGKA, DHFR, DHH, DHODH, DHPS, DHRS3, DHRS4, DIO1, DLD, DLG4, DMD, DNMT1, DNMT3A, DNMT3B, DNPEP, DOT1L, DPEP1, DPP4, DPYD, DRD1, DRD2, DRD3, DRD4, DRD5, EARS2, EBP, EDNRA, EDNRB, EGF, EGFR, EGLN1, EGLN2, EGLN3, ELANE, ELOVL4, ENOX2, ENPEP, ENPP1, EP300, EPAS1, EPHA1, EPHA10, EPHA2, EPHA3, EPHA4, EPHA5, EPHA6, EPHA7, EPHA8, EPHB1, EPHB2, EPHB3, EPHB4, EPHB6, EPHX2, EPRS1, EPX, ERBB2, ERBB3, ERBB4, ERN1, ESD, ESR1, ESR2, ESRRA, ESRRB, ESRRG, EZH2, F10, F12, F2, F2R, F7, F9, FAAH, FAAH2, FABP4, FABP6, FADS1, FADS2, FASN, FBP1, FCGR1A, FDFT1, FDPS, FDX1, FECH, FES, FFAR1, FFAR2, FFAR3, FFAR4, FGA, FGB, FGF1, FGF2, FGFR1, FGFR2, FGFR3, FGFR4, FGG, FGR, FKBP1A, FLT1, FLT3, FLT4, FNTA, FNTB, FOLH1, FOLR2, FOLR3, FOXM1, FPGS, FPR1, FRK, FSHR, FTCD, FURIN, FXYD2, FYN, G6PD, GAA, GABBR1, GABBR2, GABRA1, GABRA2, GABRA3, GABRA4, GABRA5, GABRA6, GABRB1, GABRB2, GABRB3, GABRD, GABRE, GABRG1, GABRG2, GABRG3, GABRP, GABRQ, GABRR1, GABRR2, GABRR3, GAD1, GAD2, GALE, GAMT, GANAB, GANC, GART, GAST, GATB, GATM, GBA1, GCAT, GCGR, GCK, GCLC, GCLM, GCSH, GET3, GGCX, GGPS1, GGT1, GHR, GHRHR, GHSR, GJA1, GJA10, GJA3, GJA4, GJA5, GJA8, GJA9, GJB1, GJB2, GJB3, GJB4, GJB5, GJB6, GJB7, GJC1, GJC2, GJC3, GJD2, GJD3, GJD4, GJE1, GLB1, GLDC, GLO1, GLP1R, GLRA1, GLRA2, GLRA3, GLRB, GLRX, GLRX2, GLS, GLS2, GLUD1, GLUD2, GLUL, GLYAT, GLYATL1, GLYATL2, GM2A, GMPS, GNAS, GNG2, GNMT, GNRH1, GNRHR, GOT1, GOT2, GP9, GPBAR1, GPER1, GPR119, GPR143, GPR17, GPR18, GPR35, GPR55, GPR84, GPRC5A, GPRC6A, GPT, GPT2, GPX1, GPX2, GPX3, GPX4, GPX5, GPX6, GPX7, GPX8, GRIA1, GRIA2, GRIA3, GRIA4, GRID1, GRID2, GRIK1, GRIK2, GRIK3, GRIK4, GRIK5, GRIN1, GRIN2A, GRIN2B, GRIN2C, GRIN2D, GRIN3A, GRIN3B, GRK2, GRK3, GRM1, GRM2, GRM3, GRM4, GRM5, GRM6, GRM7, GRM8, GRPR, GSK3A, GSK3B, GSR, GSS, GSTA1, GSTA2, GSTA3, GSTA4, GSTA5, GSTK1, GSTM1, GSTM2, GSTM3, GSTM4, GSTM5, GSTO1, GSTO2, GSTP1, GSTT1, GSTZ1, GUCY1A1, GUCY1A2, GUCY1B1, GUCY2C, HAGH, HBA1, HBB, HBE1, HBG1, HCAR1, HCAR2, HCAR3, HCK, HCN1, HCN2, HCN3, HCN4, HCRTR1, HCRTR2, HDAC1, HDAC10, HDAC11, HDAC2, HDAC3, HDAC4, HDAC5, HDAC6, HDAC7, HDAC8, HDAC9, HIBCH, HIF1A, HIF1AN, HINT1, HIPK3, HLCS, HMGB1, HMGCR, HNF4A, HNMT, HPD, HPGD, HPGDS, HPRT1, HRAS, HRH1, HRH2, HRH3, HRH4, HSD11B1, HSD11B2, HSD17B1, HSD17B4, HSD3B1, HSD3B2, HSP90AA1, HSP90AB1, HSP90B1, HSPA1A, HSPA5, HSPA8, HSPB1, HTR1A, HTR1B, HTR1D, HTR1E, HTR1F, HTR2A, HTR2B, HTR2C, HTR3A, HTR3B, HTR4, HTR5A, HTR6, HTR7, ICAM1, IDE, IDH1, IDO1, IFNG, IGF1R, IGF2R, IHH, IKBKB, IKBKG, IL10, IL12A, IL17A, IL1B, IL3, IL5, IL6, IMPDH1, IMPDH2, INS, INSR, INSRR, ITGA2B, ITGA4, ITGA5, ITGAL, ITGAV, ITGB1, ITGB2, ITGB3, ITGB6, ITGB7, ITK, ITPR1, ITPR2, ITPR3, JAK1, JAK2, JAK3, JUN, KARS1, KAT2B, KCNA1, KCNA10, KCNA2, KCNA3, KCNA4, KCNA5, KCNA6, KCNA7, KCNB1, KCNB2, KCNC1, KCNC2, KCNC3, KCNC4, KCND1, KCND2, KCND3, KCNE1, KCNF1, KCNG1, KCNG2, KCNG3, KCNG4, KCNH1, KCNH2, KCNH3, KCNH4, KCNH5, KCNH6, KCNH7, KCNH8, KCNJ1, KCNJ10, KCNJ11, KCNJ12, KCNJ13, KCNJ14, KCNJ15, KCNJ3, KCNJ4, KCNJ5, KCNJ6, KCNJ8, KCNK1, KCNK10, KCNK12, KCNK13, KCNK15, KCNK18, KCNK2, KCNK3, KCNK4, KCNK6, KCNK9, KCNMA1, KCNMB1, KCNMB2, KCNMB3, KCNMB4, KCNN1, KCNN2, KCNN3, KCNN4, KCNQ1, KCNQ2, KCNQ3, KCNQ4, KCNQ5, KCNS1, KCNS2, KCNS3, KCNT2, KCNV1, KCNV2, KCTD12, KCTD16, KCTD8, KDM1A, KDM5D, KDR, KEAP1, KIF11, KIT, KLF4, KRAS, KRT12, KRT7, KYAT3, L3HYPDH, LAP3, LCK, LCT, LDHA, LDLR, LGSN, LHCGR, LIAS, LIG1, LIG3, LIMK1, LIMK2, LIPE, LIPF, LIPT1, LPA, LPAR1, LPL, LRAT, LRP2, LSM6, LTA4H, LTB4R, LTB4R2, LTC4S, LTF, LY96, LYN, LYZ, M6PR, MALT1, MAN1B1, MAN2A1, MAOA, MAOB, MAP1A, MAP2, MAP2K1, MAP2K2, MAP3K1, MAP3K2, MAP3K7, MAP3K9, MAP4, MAP4K5, MAPK1, MAPK10, MAPK11, MAPK12, MAPK13, MAPK14, MAPK3, MAPK8, MAPK9, MAPT, MARK3, MAT1A, MAT2A, MC1R, MC2R, MC3R, MC4R, MC5R, MCCC1, MCCC2, MCHR1, MCL1, MDM2, MELK, MERTK, MET, METAP2, MGAM, MGMT, MGST1, MGST2, MGST3, MLNR, MMAA, MMACHC, MME, MMP1, MMP10, MMP11, MMP12, MMP13, MMP14, MMP15, MMP16, MMP17, MMP19, MMP2, MMP20, MMP21, MMP23B, MMP24, MMP25, MMP26, MMP27, MMP28, MMP3, MMP7, MMP8, MMP9, MMUT, MPL, MPO, MRGPRX1, MRTFA, MST1R, MT-CO1, MT-CO2, MT-CO3, MT-ND1, MTHFD1, MTHFR, MTNR1A, MTNR1B, MTOR, MTR, MTRR, MTTP, MUC2, MYBPC3, NADSYN1, NAE1, NAGS, NALCN, NAMPT, NCF1, NCF2, NCF4, NCOA1, NCOA2, NDUFC2, NEK11, NEU1, NEU2, NFE2L2, NFKB1, NFKB2, NFKBIA, NGF, NGFR, NISCH, NNMT, NOS1, NOS2, NOS3, NOX1, NOX4, NOXO1, NPC1L1, NPEPPS, NPPB, NPR1, NPSR1, NPY1R, NPY2R, NPY5R, NQO1, NQO2, NR0B1, NR1H2, NR1H3, NR1H4, NR1I2, NR1I3, NR2C2, NR3C1, NR3C2, NRAS, NT5C2, NT5E, NTRK1, NTRK2, NTRK3, NTSR1, NTSR2, OAT, OAZ1, OAZ2, OAZ3, ODC1, OGDH, OGFOD1, OGFOD2, OPLAH, OPRD1, OPRK1, OPRL1, OPRM1, ORM1, ORM2, OTC, OXCT1, OXTR, P2RX7, P2RY1, P2RY11, P2RY12, P2RY13, P2RY2, P2RY4, P2RY6, P3H1, P3H2, P3H3, P4HA1, P4HA2, P4HB, P4HTM, PADI1, PADI2, PADI3, PADI4, PADI6, PAH, PAICS, PAK4, PAK5, PAK6, PAM, PANX1, PANX2, PANX3, PARP1, PARP2, PARS2, PC, PCCA, PCCB, PCYT1A, PCYT1B, PDE10A, PDE11A, PDE1A, PDE1B, PDE1C, PDE2A, PDE3A, PDE3B, PDE4A, PDE4B, PDE4C, PDE4D, PDE5A, PDE6A, PDE6B, PDE6C, PDE6D, PDE6G, PDE6H, PDE7A, PDE7B, PDE8A, PDE8B, PDE9A, PDGFD, PDGFRA, PDGFRB, PDHA1, PDK1, PDPK1, PDXK, PFAS, PFKFB3, PGD, PGGT1B, PGR, PGRMC1, PHOSPHO1, PHYH, PI3, PI4K2A, PI4K2B, PIK3CA, PIK3CB, PIK3CD, PIK3CG, PIK3R1, PIK3R2, PIK3R3, PIM1, PIM2, PIM3, PIPOX, PKD2, PKD2L1, PKIA, PKLR, PLA2G1B, PLA2G2A, PLA2G2E, PLA2G4A, PLA2G6, PLA2G7, PLAT, PLAU, PLCL1, PLD1, PLD2, PLG, PLK1, PLK2, PLK3, PLK4, PLOD1, PLOD2, PLOD3, PLPBP, PNLIP, PNP, POLA1, POLA2, POLB, POLD1, POLE, POLE2, POLE3, POLE4, POLR2A, POMC, PON1, PORCN, POU2F2, PPARA, PPARD, PPARG, PPAT, PPIA, PPIB, PPIC, PPIF, PPIG, PPIH, PPP2CA, PPP2CB, PPP3CA, PPP3R2, PRDX5, PREP, PRKAA1, PRKAA2, PRKAB1, PRKAB2, PRKACA, PRKAG1, PRKAG2, PRKAG3, PRKCA, PRKCB, PRKCD, PRKCE, PRKCG, PRKCH, PRKCI, PRKCQ, PRKCZ, PRKDC, PRKG1, PRKX, PRLR, PRNP, PROC, PRODH, PROS1, PROZ, PRSS1, PSAT1, PSEN1, PSEN2, PSENEN, PSMA1, PSMA2, PSMA3, PSMA4, PSMA5, PSMA6, PSMA7, PSMA8, PSMB1, PSMB10, PSMB11, PSMB2, PSMB3, PSMB4, PSMB5, PSMB6, PSMB7, PSMB8, PSMB9, PSMD1, PSMD2, PTAFR, PTGDR, PTGDR2, PTGER1, PTGER2, PTGER3, PTGER4, PTGES, PTGFR, PTGIR, PTGIS, PTGR2, PTGS1, PTGS2, PTK2, PTK2B, PTK6, PTPN1, PTPN4, PTPN6, PTPRE, PTPRS, PYCR1, PYCR2, PYCR3, PYGL, PYGM, QPRT, RAB9A, RAC1, RAC2, RAF1, RAMP1, RARA, RARB, RARG, RARRES1, RBP1, RBP3, RDH11, RDH12, RDH13, RDH14, RDH5, RDH8, RELA, REN, RET, RETSAT, RFK, RHO, RIDA, RLBP1, RNASE1, RNASE3, RNPEP, ROCK1, ROCK2, RORB, RORC, ROS1, RPL3, RPS2, RPS6KA3, RPS6KA6, RPS6KB1, RRM1, RRM2, RRM2B, RXRA, RXRB, RXRG, RYR1, RYR2, RYR3, S100A1, S100A12, S100A13, S100A2, S100A4, S100B, S100P, S1PR1, S1PR5, SAA1, SCD, SCN10A, SCN11A, SCN1A, SCN1B, SCN2A, SCN2B, SCN3A, SCN3B, SCN4A, SCN4B, SCN5A, SCN7A, SCN8A, SCN9A, SCNN1A, SCNN1B, SCNN1D, SCNN1G, SDHD, SEC14L2, SEC14L3, SEC14L4, SELE, SERPINA6, SERPINB3, SERPINE1, SGK3, SH2B3, SHBG, SHMT1, SHMT2, SI, SIGMAR1, SIK1, SIRT1, SIRT5, SLC10A1, SLC10A2, SLC12A1, SLC12A2, SLC12A3, SLC12A4, SLC12A5, SLC15A1, SLC15A2, SLC16A1, SLC18A1, SLC18A2, SLC19A1, SLC19A2, SLC19A3, SLC1A1, SLC1A2, SLC1A3, SLC1A6, SLC1A7, SLC22A11, SLC22A12, SLC22A6, SLC22A8, SLC23A1, SLC23A2, SLC25A12, SLC25A13, SLC25A15, SLC25A18, SLC25A2, SLC25A22, SLC25A4, SLC25A5, SLC25A6, SLC29A1, SLC29A4, SLC2A1, SLC2A2, SLC2A3, SLC2A4, SLC32A1, SLC36A1, SLC36A2, SLC37A4, SLC46A1, SLC47A1, SLC47A2, SLC52A2, SLC5A1, SLC5A2, SLC5A6, SLC5A8, SLC6A1, SLC6A14, SLC6A2, SLC6A3, SLC6A4, SLC6A5, SLC6A7, SLC6A9, SLC7A1, SLC7A11, SLC7A2, SLC7A3, SLC7A4, SLC8A1, SLC9A1, SLCO1A2, SLCO1B1, SLCO1B3, SLCO1C1, SLCO2B1, SLK, SMN1, SMO, SMPD1, SOAT1, SOAT2, SOD1, SOD2, SORD, SPHK1, SPHK2, SPIRE2, SPR, SQLE, SRC, SRD5A1, SRD5A2, SRMS, SST, SSTR1, SSTR2, SSTR3, SSTR4, SSTR5, STAT1, STAT3, STAT5B, STK10, STK17A, STK17B, STK24, STK4, STMN4, STS, SULT1E1, SULT2A1, SULT2B1, SV2A, SYK, TAAR1, TACR1, TACR2, TACR3, TAT, TBXA2R, TBXAS1, TEK, TERT, TGFB1, TGFBR1, TH, THRA, THRB, TK2, TLR4, TLR7, TLR8, TLR9, TMLHE, TNF, TNFSF10, TNFSF11, TNK2, TNKS, TNKS2, TNNC1, TNNC2, TOP1, TOP1MT, TOP2A, TOP2B, TP53, TPH1, TPK1, TPMT, TPO, TPSAB1, TRDMT1, TREM1, TRHR, TRPA1, TRPC5, TRPC6, TRPC7, TRPM2, TRPM3, TRPM4, TRPM7, TRPM8, TRPV1, TRPV2, TRPV4, TRPV5, TSPO, TSSK1B, TTR, TUBA1A, TUBA1B, TUBA1C, TUBA3C, TUBA3D, TUBA3E, TUBA4A, TUBA8, TUBB, TUBB1, TUBB2A, TUBB2B, TUBB3, TUBB4A, TUBB4B, TUBB6, TUBB8, TUBD1, TUBE1, TUBG1, TXK, TXN, TXNDC12, TXNRD1, TYK2, TYMP, TYMS, TYR, TYRO3, UBA3, UCK2, UCP1, UCP2, UCP3, UGCG, UGT1A1, UGT1A6, UGT1A9, UGT3A1, USP14, UTRN, UTS2R, VCAM1, VCP, VDR, VEGFA, VKORC1, VKORC1L1, VWF, WARS1, WARS2, WEE1, WNT5A, XDH, XIAP, XPO1, YES1, ZACN
Column: 41386_2021_1023_MOESM18_ESM.xlsx-Table_S19-TableS19
Caption: mechanism of action (MOA), and drug indications, were merged with these “high-confidence” genes (Table **S19**)  STable19

Genes (76): ABCC3, CA1, CA13, CA3, CA4, CACNA1D, CACNA2D2, CACNG3, CATSPER2, CD14, CD19, CDK2, CHUK, CLCN2, CPN1, CYP26B1, DHODH, DLL4, DPP4, DYRK1B, EP300, ESRRG, F2, GABBR1, GHR, GPD2, GRIA4, GRIN2A, GRK6, GRM3, GRM8, GSTM1, HBEGF, HCRTR1, HLA-A, HLA-C, HTR1D, HTR5A, HYAL2, IL27, IMPA1, IMPDH2, ITGB6, KCNJ6, KCNK3, LAMB2, LAMC2, LAP3, LIMK2, MAP3K3, MC1R, MYLK, NISCH, NR1H3, NTRK3, OGA, OPRL1, PAK4, PDE4C, PDE4D, PDPK1, PLTP, PMEL, PRKD1, PSMA5, PTPRF, SCN2A, SERPINC1, SLC6A4, SLC6A9, SRPK2, STK4, TESK2, THRB, TLR9, VAMP2
Column: 41386_2021_1023_MOESM18_ESM.xlsx-Sheet1-GENES
Caption: mechanism of action (MOA), and drug indications, were merged with these “high-confidence” genes (Table **S19**)  STable19

Paper: PMC8357785 (part 1 of 7)
